Gene lists read by software from the paper's tables and supplementary files (Rummagene). Names were converted to human gene symbols, whatever the organism studied; row order is not kept.

Genes (6): AMBRA1, CDK13, CLSPN, GATA4, NF1, PTPN11
Column: v1.xml-Table_2-Example_genes_associated_with_syndromic_and_non-syndromic_CHD

Paper: PMC9236191
